Paper: PMC2583934
Gene lists read by software from the paper's tables and supplementary files (Rummagene). Names were converted to human gene symbols, whatever the organism studied; row order is not kept.

Column: v1.xml-TABLE_7-GDS533
Genes (44): ALDH1A1, ALDH2, ARL4D, ATF3, CACNB3, CASP9, CCN1, CEBPD, COL5A2, CTSB, CXADR, CYBA, DDB2, DUSP1, EZR, FOS, FOSB, FOXO1, FUT8, GNB3, IER2, ITGA6, ITGA9, JUN, JUNB, KCNK1, KRT19, MEST, MFAP5, PLAAT3, PPP4C, PRKAR1B, PRUNE2, PSMC3, RARRES2, SELP, SLC20A1, TACSTD2, THBS1, TNXB, TXNIP, TYMS, WDR43, ZNF43

Column: v1.xml-TABLE_7-GDS484
Genes (40): ALDH1A1, ALDH2, ARL4C, ATF3, CACNA1C, CASP4, CCN1, CEBPD, COL4A5, CTSB, CXADR, CYB5R1, DDB2, DUSP1, EZR, FOS, FOXJ3, FUT8, GNB1L, IER2, ITGA2B, JUN, KCNJ5, KRT19, MEST, MFAP4, PCLAF, PLAAT3, PPP1R10, PRKACB, PSMC2, RARRES2, SELL, SLC18A2, TACSTD2, THBD, TMX4, TNXB, TYMS, WDR37
